Paper: PMC11368965
Gene lists read by software from the paper's tables and supplementary files (Rummagene). Names were converted to human gene symbols, whatever the organism studied; row order is not kept.

Column: 41467_2024_52121_MOESM6_ESM.xlsx-Supplementary_Data_3-Unnamed_6
Genes (59): ADCY2, ANO10, AREL1, ARHGEF10, ASCC3, BAD, BPTF, C1orf53, CACNA2D3, CDH9, CDK14, CELF4, CHSY1, CIMIP7, CIRSR, CSTPP1, CYS1, DCC, DRD2, DYRK1A, ESR1, EYS, FADS2, FOXP1, FSTL5, FURIN, GIGYF2, HERC1, IGSF9B, IQCF3, LRFN5, MAD1L1, MAML3, MDGA1, MEGF11, MRPL33, NOL4L, PACRG, PALM, PHF2, PLCL2, PTCH1, QSER1, RAB27B, ROBO2, SALL1, SCAI, SCAMP1, SDK1, SFMBT1, SORCS3, SOX5, SPAG16, TANK, TCF4, TPM3, ZCCHC7, ZDHHC5, ZMYND8

Column: 41467_2024_52121_MOESM7_ESM.xlsx-Supplementary_Data_4-Supplementary_Data_4_Genes_mapped_by_7_novel_genomic_loci_for_depression_identified_by_conditional_FDR; 41467_2024_52121_MOESM7_ESM.xlsx-Supplementary_Data_4-Unnamed_1
Genes (14): AP3B1, ARHGEF10, CDK14, CYS1, GRHL1, GTPBP10, HOMER1, KLF11, LHFPL2, OTP, SCAMP1, SERINC5, TAF1B, ZNF608

Column: 41467_2024_52121_MOESM9_ESM.xlsx-Supplementary_Data_6-Unnamed_6
Genes (157): ABCG2, ADAMTS18, APOE, ARHGAP18, ARL17B, ARRDC4, ASTN2, ATP1A3, ATP1B3, ATXN7, AVL9, BCAR1, BCL11B, BLNK, BRCA1, C16orf95, CABP4, CADPS, CCM2, CD28, CDK14, CDKN2C, CEP120, CHD6, CTPS1, DCC, DLG1, DLG2, DLK1, DNAJC5, DPP4, DSCAM, DSCAML1, DYRK1A, ECE1, EML1, EXOC3, FAT3, FOXK2, FOXN2, FOXO3, FOXP1, FRA10AC1, FRYL, FZD2, GLCCI1, GLI3, GMNC, GMNN, HDLBP, HELZ, HMGA2, HRK, HTT, ICA1, IGF1, IGFBP5, IL34, INSR, IP6K2, IRS2, JCAD, KCNH1, KDM2B, KHK, KLF3, LATS1, LIN28B, LRMDA, LYRM7, MACROD1, MACROD2, MAGI2, MAP1B, MAST2, MAST4, MDGA1, MEIS2, MOB2, MSRB3, MUC13, MYLK2, MYO15A, MYO1D, MYOF, NPAS1, NRDC, NRG1, PCBP2, PDXDC1, PHF2, PKD1L3, PLCD4, PMEPA1, PMFBP1, POLR2B, POLR3B, PRDM16, PRMT6, PTGFRN, PTPN4, PTPRA, PYGB, PYY, RAB5A, RASGRP3, RASL11B, RBFOX2, RETREG3, REV3L, RHOB, RO60, ROBO1, ROBO2, RPS27L, RUNX2, SCAI, SEL1L2, SELENOO, SFRP1, SGTB, SH2B1, SHTN1, SIK2, SIM1, SLC16A8, SLC30A6, SLC39A8, SLC9A9, SPATS2L, SSBP3, ST6GAL2, STIP1, STOX2, STRN, STX6, SULT4A1, SYT3, TES, THNSL1, TIE1, TMCC2, TMCO4, TMEM161B, TMEM171, TMEM219, TNIK, TRPS1, UBE2G1, UTP4, VRK2, WFIKKN2, YLPM1, ZCCHC4, ZNF398, ZNF423, ZNRF3

Column: 41467_2024_52121_MOESM10_ESM.xlsx-Supplementary_Data_7-Supplementary_Data_7_Genes_mapped_by_13_novel_genomic_loci_for_subcortical_volumes_identified_by_conditional_FDR
Genes (53): ANAPC4, ANKRD40, ANO7, ARHGAP8, ARHGDIA, ARL16, ASPSCR1, BOK, BTF3, CACNA1G, CADPS, CEP15, CSNK1D, CYBC1, DCXR, DNAJC5, DTYMK, EFCAB6, EPN3, FARP2, FEZF2, FN3K, FOXK2, HDAC10, HDLBP, HEXD, HGS, KCNH1, LUC7L3, MPPED1, OGFOD3, PANX2, PNPLA5, PRR5-ARHGAP8, QTGAL, RAC3, RSAD1, SECTM1, SELENOO, SEPTIN2, SIRT7, SPAG9, SULT4A1, TBCD, TMEM171, TOB1, TPD52L2, TRABD, TUBGCP6, UCKL1, WFIKKN2, ZCCHC4, ZNF750

Column: 41467_2024_52121_MOESM10_ESM.xlsx-Supplementary_Data_7-Unnamed_1
Genes (52): ANAPC4, ANKRD40, ANO7, ARHGAP8, ARHGDIA, ARL16, ASPSCR1, BOK, BTF3, CACNA1G, CADPS, CEP15, CSNK1D, CYBC1, DCXR, DNAJC5, DTYMK, EFCAB6, EPN3, FARP2, FEZF2, FN3K, FOXK2, HDAC10, HDLBP, HEXD, HGS, KCNH1, LUC7L3, MPPED1, OGFOD3, PANX2, PNPLA5, PRR5-ARHGAP8, QTGAL, RAC3, RSAD1, SECTM1, SELENOO, SIRT7, SPAG9, SULT4A1, TBCD, TMEM171, TOB1, TPD52L2, TRABD, TUBGCP6, UCKL1, WFIKKN2, ZCCHC4, ZNF750

Column: 41467_2024_52121_MOESM12_ESM.xlsx-Supplementary_Data_9-Unnamed_7
Genes (31): AREL1, ARHGEF10, BLNK, BPTF, CDK14, DCC, DYRK1A, ELAVL4, EML1, FOXP1, IP6K2, KLF11, KPNB1, LRRC71, MAD1L1, MSANTD1, NRDC, NUP210L, NUP43, PHF2, PRMT6, PTCH1, PTPRD, QSER1, ROBO2, SCAI, SOX5, STIP1, TNRC6B, TTC12, USP3

Column: 41467_2024_52121_MOESM14_ESM.xlsx-Supplementary_Data_11-Unnamed_2
Genes (260): ABCD4, ABHD1, ABHD15, ACYP1, ADSL, AGBL4, AGBL5, AKAP12, AMIGO3, AMT, ANKK1, APH1B, AREL1, ARHGAP27, ARHGEF10, ARHGEF11, ARIH2, ARL17A, ARPC5L, ATL3, ATRAID, ATRIP, BAD, BCAT1, BCL11A, BEND5, BPTF, BTF3L4, C17orf58, CA12, CACNA1I, CAD, CAMP, CCDC51, CCDC71, CCDC88B, CDC25A, CDC42BPG, CDK14, CDKN2C, CELSR3, CENPA, CGREF1, CHAF1B, CHRM1, CIAO2A, CIMIP7, COA7, CORO6, CPT2, CRHR1, CYS1, CZIB, DALRD3, DCC, DEGS2, DLST, DNAJC4, DNAJC5G, DPYSL5, DRC1, DYRK1A, EFCAB13, EIF2B2, EIF2B4, ELAVL4, EMILIN1, EML1, ERCC6L2, ESRRA, ETNK1, FAF1, FAM120A, FAM120AOS, FANCC, FAU, FBXO11, FCF1, FERMT3, FKBP2, FLRT1, FMNL1, FOXP1, GAPVD1, GINM1, GLYCTK, GMPPB, GNAI2, GNAT1, GNL3, GOLGA1, GOSR2, GPR137, GPX1, GRHL1, GTF3C2, GTPBP10, HABP4, HEXIM2, HIGD1B, HYAL3, IFT172, IMPDH2, IP6K2, ISCA2, ITGB3, ITIH1, ITIH4, KANSL1, KATNA1, KHK, KLF11, KLHDC8B, KPNA2, KPNB1, KTI12, LACTB, LAMB2, LATS1, LRP11, LRRC37A, LRRC37A2, LRRC71, LTBP2, MACROD1, MAD1L1, MAGOH, MAPRE3, MAPT, MARK2, MLH3, MON1A, MPV17, MRM2, MRPL49, MSANTD1, MSH6, MST1, MVB12B, MYL4, MYO18A, NAA40, NCKIPSD, NDUFAF3, NEK4, NEK9, NICN1, NME6, NMT1, NPC2, NPEPPS, NR6A1, NRBP1, NRDC, NSF, NTNG1, NUDT22, NUP210L, NUP43, OLFML2A, OSBPL9, OST4, P4HTM, PCMT1, PFKFB4, PGF, PHF2, PIK3AP1, PLCB3, PLEKHM1, PLXNB1, POU3F3, PPM1M, PPP1R14B, PPP1R21, PPP6C, PRDX5, PREB, PRKAR2A, PRMT6, PROX2, PSEN1, PSMG1, PTCH1, PTPN23, PTPRD, QARS1, QRICH1, QSER1, RABEPK, RAET1G, RFT1, RHOA, ROBO2, RPRML, RPS6KL1, RRP12, RTN3, SCAI, SEZ6, SFMBT1, SH3BP4, SIPA1, SLC22A12, SLC25A20, SLC26A6, SLC30A3, SLC35F6, SLC5A6, SLC71A2, SLIT1, SNX1, SNX17, SPINDOC, SPPL2C, STH, STIMATE, STIMATE-MUSTN1, STIP1, TAF1B, TAF6L, TANK, TBKBP1, TCTA, TLL2, TMA7, TMED10, TMEM115, TMEM179B, TMEM214, TMEM223, TNRC6B, TP53I13, TPM1, TRAIP, TREX1, TRIM54, TRMT112, TRPT1, TTC12, TXNDC12, ULBP1, ULBP2, ULBP3, UQCRC1, USP4, VEGFB, VPS26C, VRK2, VRTN, WDR6, WDR74, WNT3, WNT9B, YLPM1, YY1, ZC2HC1C, ZNF589, ZNHIT2, ZYG11B

Column: 41467_2024_52121_MOESM14_ESM.xlsx-Supplementary_Data_11-Unnamed_3
Genes (259): ABCD4, ABHD1, ABHD15, ACYP1, ADSL, AGBL4, AGBL5, AKAP12, AMIGO3, AMT, ANKK1, APH1B, AREL1, ARHGAP27, ARHGEF10, ARHGEF11, ARIH2, ARL17A, ARPC5L, ATL3, ATRAID, ATRIP, BAD, BCAT1, BCL11A, BEND5, BPTF, BTF3L4, C17orf58, CA12, CACNA1I, CAD, CAMP, CCDC51, CCDC71, CCDC88B, CDC25A, CDC42BPG, CDK14, CDKN2C, CELSR3, CENPA, CGREF1, CHAF1B, CHRM1, CIAO2A, CIMIP7, COA7, CORO6, CPT2, CRHR1, CYS1, CZIB, DALRD3, DCC, DEGS2, DLST, DNAJC4, DNAJC5G, DPYSL5, DRC1, DYRK1A, EFCAB13, EIF2B2, EIF2B4, ELAVL4, EMILIN1, EML1, ERCC6L2, ESRRA, ETNK1, FAF1, FAM120A, FAM120AOS, FANCC, FAU, FBXO11, FCF1, FERMT3, FKBP2, FLRT1, FMNL1, FOXP1, GAPVD1, GINM1, GLYCTK, GMPPB, GNAI2, GNAT1, GNL3, GOLGA1, GOSR2, GPR137, GPX1, GRHL1, GTF3C2, GTPBP10, HABP4, HEXIM2, HIGD1B, HYAL3, IFT172, IMPDH2, IP6K2, ISCA2, ITGB3, ITIH1, ITIH4, KANSL1, KATNA1, KHK, KLF11, KLHDC8B, KPNA2, KPNB1, KTI12, LACTB, LAMB2, LATS1, LRP11, LRRC37A, LRRC37A2, LRRC71, LTBP2, MACROD1, MAD1L1, MAGOH, MAPRE3, MAPT, MARK2, MLH3, MON1A, MPV17, MRM2, MRPL49, MSANTD1, MSH6, MST1, MVB12B, MYL4, MYO18A, NAA40, NCKIPSD, NDUFAF3, NEK4, NEK9, NICN1, NME6, NMT1, NPC2, NPEPPS, NR6A1, NRBP1, NRDC, NSF, NTNG1, NUDT22, NUP210L, NUP43, OLFML2A, OSBPL9, OST4, P4HTM, PCMT1, PFKFB4, PGF, PHF2, PIK3AP1, PLCB3, PLEKHM1, PLXNB1, POU3F3, PPM1M, PPP1R14B, PPP1R21, PPP6C, PRDX5, PREB, PRKAR2A, PRMT6, PROX2, PSEN1, PSMG1, PTCH1, PTPN23, PTPRD, QRICH1, QSER1, RABEPK, RAET1G, RFT1, RHOA, ROBO2, RPRML, RPS6KL1, RRP12, RTN3, SCAI, SEZ6, SFMBT1, SH3BP4, SIPA1, SLC22A12, SLC25A20, SLC26A6, SLC30A3, SLC35F6, SLC5A6, SLC71A2, SLIT1, SNX1, SNX17, SPINDOC, SPPL2C, STH, STIMATE, STIMATE-MUSTN1, STIP1, TAF1B, TAF6L, TANK, TBKBP1, TCTA, TLL2, TMA7, TMED10, TMEM115, TMEM179B, TMEM214, TMEM223, TNRC6B, TP53I13, TPM1, TRAIP, TREX1, TRIM54, TRMT112, TRPT1, TTC12, TXNDC12, ULBP1, ULBP2, ULBP3, UQCRC1, USP4, VEGFB, VPS26C, VRK2, VRTN, WDR6, WDR74, WNT3, WNT9B, YLPM1, YY1, ZC2HC1C, ZNF589, ZNHIT2, ZYG11B

Column: 41467_2024_52121_MOESM18_ESM.xlsx-Supplementary_Data_15-Unnamed_1; 41467_2024_52121_MOESM18_ESM.xlsx-Supplementary_Data_15-Unnamed_2; 41467_2024_52121_MOESM19_ESM.xlsx-Supplementary_Data_16-Supplementary_Data_16_Associations_of_expression_of_shared_genes_in_the_brain_with_depression; 41467_2024_52121_MOESM19_ESM.xlsx-Supplementary_Data_16-Unnamed_1
Genes (189): ABCD4, ABHD1, ABHD15, ACYP1, ADSL, AGBL4, AMT, ANKK1, APH1B, AREL1, ARHGAP27, ARHGEF10, ARHGEF11, ARL17A, ARPC5L, ATL3, ATRAID, ATRIP, BAD, BCAT1, BCL11A, BEND5, BPTF, CA12, CACNA1I, CAD, CCDC51, CCDC71, CCDC88B, CDC25A, CDC42BPG, CDK14, CDKN2C, CELSR3, CIAO2A, COA7, CORO6, CRHR1, CZIB, DALRD3, DCC, DEGS2, DLST, DNAJC4, DNAJC5G, DPYSL5, DRC1, DYRK1A, EFCAB13, EIF2B2, EIF2B4, ELAVL4, EMILIN1, EML1, ERCC6L2, ESRRA, ETNK1, FAF1, FAM120AOS, FANCC, FCF1, FLRT1, FMNL1, FOXP1, GAPVD1, GINM1, GLYCTK, GMPPB, GNAT1, GNL3, GOLGA1, GOSR2, GPX1, GRHL1, GTF3C2, GTPBP10, HABP4, HYAL3, IMPDH2, IP6K2, ISCA2, ITGB3, ITIH4, KANSL1, KATNA1, KHK, KLF11, KLHDC8B, KPNA2, KPNB1, LACTB, LATS1, LRRC37A, LRRC37A2, LRRC71, LTBP2, MAGOH, MAPRE3, MAPT, MLH3, MON1A, MPV17, MRPL49, MSANTD1, MSH6, MST1, MVB12B, MYL4, MYO18A, NAA40, NCKIPSD, NDUFAF3, NEK4, NEK9, NICN1, NME6, NMT1, NPC2, NPEPPS, NR6A1, NSF, NUP210L, NUP43, OLFML2A, OST4, P4HTM, PFKFB4, PHF2, PLCB3, PLEKHM1, PLXNB1, POU3F3, PPM1M, PPP1R14B, PPP1R21, PPP6C, PRDX5, PRKAR2A, PRMT6, PSEN1, PSMG1, PTPRD, QRICH1, QSER1, RAET1G, RFT1, RHOA, ROBO2, RPRML, RPS6KL1, RRP12, SCAI, SFMBT1, SIPA1, SLC25A20, SLC26A6, SLC35F6, SLC5A6, SLIT1, SNX1, SNX17, SPPL2C, STIMATE, STIP1, TAF1B, TAF6L, TANK, TBKBP1, TLL2, TMA7, TMEM179B, TMEM214, TMEM223, TPM1, TREX1, TRIM54, TRMT112, TRPT1, TTC12, ULBP1, ULBP2, VRK2, WDR6, WDR74, WNT3, WNT9B, ZC2HC1C, ZNF589, ZYG11B

Column: 41467_2024_52121_MOESM22_ESM.xlsx-Supplementary_Data_19-Unnamed_2
Genes (29): ACYP1, AMT, AREL1, ARHGAP27, ARL17A, CELSR3, CRHR1, DALRD3, EFCAB13, FMNL1, GPX1, IP6K2, ITIH4, KHK, LRRC37A2, NDUFAF3, NICN1, NME6, NPEPPS, P4HTM, PFKFB4, PLEKHM1, PRKAR2A, QRICH1, SFMBT1, SPPL2C, STIMATE, TREX1, ZC2HC1C

Column: 41467_2024_52121_MOESM22_ESM.xlsx-Supplementary_Data_19-Unnamed_3
Genes (30): ACYP1, AMT, AREL1, ARHGAP27, ARL17A, CELSR3, CRHR1, DALRD3, EFCAB13, FMNL1, GPX1, IP6K2, ITIH4, KHK, LRRC37A2, MYO18A, NDUFAF3, NICN1, NME6, NPEPPS, P4HTM, PFKFB4, PLEKHM1, PRKAR2A, QRICH1, SFMBT1, SPPL2C, STIMATE, TREX1, ZC2HC1C
